Paper: PMC10803329
Gene lists read by software from the paper's tables and supplementary files (Rummagene). Names were converted to human gene symbols, whatever the organism studied; row order is not kept.

Column: 41467_2024_44980_MOESM5_ESM.xlsx-Sheet1-Unnamed_3
Genes (29): AARS2 ABCB11 ACOX1 ADA2 AKR1D1 ALMS1 ARMC9 BBS10 CEL CLCN7 COG5 CYP11B1 DNAH9 FANCA GALC GALT GNE IFIH1 KMT2E NLRP12 NOD2 NUP107 ORC6 RPS26 TOP3A TRIP11 UBE2T WWOX XRCC2
